Paper: PMC7952732
Source: Rummagene, which extracts columns of genes from supplementary tables. Genes are given as human symbols even where the study used another organism, and not in the table's order.

Column: 41598_2021_Article_85178.nxml--Gene
Caption: to explore shared genetic mutations between CSF and tumor tissue. As shown in Table **3**  The shared alterations detected from CSF and tumor tissue in 9 casesDROSHAMLLT3SMARCA4SETD8SNCAIPKMT2D
Genes (6): DROSHA, KMT2D, KMT5A, MLLT3, SMARCA4, SNCAIP
